Gene lists read by software from the paper's tables and supplementary files (Rummagene). Names were converted to human gene symbols, whatever the organism studied; row order is not kept.

Genes (30): ACSL1 AGO4 ANXA7 ARFIP1 ATP6V1B2 CIAO2A CLINT1 CNN3 CPOX DENND5B ELK3 EPB41L4B GFPT2 ID1 IGF2BP3 ITGB1 ITPKC LAMC1 LARP4 LCOR LIN28A LIN28B LRIG2 LRIG3 LRRFIP2 MARK1 MGAT4A SEMA6D TAGLN2 TPM3
Column: 1471-2164-11-101.nxml--Target_gene
Caption: We discovered that only one orthologous target gene, calponin-**3**  Evolutionarily conserved genes regulated by miRNAsNameEPB41L4BLIN28BLRIG2ITPKCLCORLRIG3EIF2C4DENND5BIGF2BP3TAGLN2TPM3CNN3MGAT4ALARP4ATP6V1B2LAMC1STRADAGFPT2ELK3ACSL1ARFIP1CPOXANXA7ITGB1LRRFIP2MARK1FAM96ALIN28CLINT1SEMA6D

Genes (30): ACSL1 AGO4 ANXA7 ARFIP1 ATP6V1B2 CIAO2A CLINT1 CNN3 CPOX DENND5B ELK3 EPB41L4B GFPT2 IGF2BP3 ITGB1 ITPKC LAMC1 LARP4 LCOR LIN28A LIN28B LRIG2 LRIG3 LRRFIP2 MARK1 MGAT4A SEMA6D STRADA TAGLN2 TPM3
Column: 1471-2164-11-101.nxml--Unnamed_1

Paper: PMC2833159
